Paper: PMC10067127
Source: Rummagene, which extracts columns of genes from supplementary tables. Genes are given as human symbols even where the study used another organism, and not in the table's order.

Column: CAM4-12-6511-s001.docx-0-Table_S1_Gene_panel_for_targeted_sequencing
Caption: regions were sequenced, and for 28/41 genes, the same exonic hotspots were sequenced (Tables **S1**)  Data S1  Click here for additional data file
Genes (13): BCOR, BCORL1, CEBPA, CUX1, DNMT3A, ETV6, EZH2, IKZF1, PHF6, RAD21, RUNX1, STAG2, ZRSR2

Column: CAM4-12-6511-s001.docx-0-Table_S1_Gene_panel_for_targeted_sequencing_1; CAM4-12-6511-s001.docx-1-Table_S2_Exon_coverage_for_hotspot_genes
Caption: regions were sequenced, and for 28/41 genes, the same exonic hotspots were sequenced (Tables **S1**)  Data S1  Click here for additional data file
Genes (28): ASXL1, BRAF, CALR, CBL, CSF3R, FBXW7, FLT3, GATA2, GNAS, IDH1, IDH2, JAK2, KIT, KMT2A, KRAS, MPL, MYD88, NOTCH1, NPM1, NRAS, PTPN11, SETBP1, SF3B1, SRSF2, TET2, TP53, U2AF1, WT1
